Source: Rummagene, which extracts columns of genes from supplementary tables. Genes are given as human symbols even where the study used another organism, and not in the table's order.

Genes (171): AARS1, ACTBL2, ACTN1, ACTN4, AGRN, AHNAK, AKR1A1, AKR1B1, ALCAM, ALDOA, ALDOC, APP, ARHGDIA, BASP1, BGN, C1S, C3, CALD1, CALM1, CALR, CALU, CAP1, CD44, CLEC11A, CLIC1, COL12A1, COL6A1, COL6A2, COL6A3, COPA, CORO1C, COTL1, CST3, CTHRC1, CTSB, CTSD, CTSZ, CXCL1, DPYSL2, ECM1, EEF2, EFEMP2, EIF4A1, EMILIN1, ENO1, ENO3, EZR, FBN1, FKBP10, FKBP1A, FLNA, FLNB, FLNC, FN1, GANAB, GAPDH, GDF15, GDI2, GLO1, GPI, GSN, GSTO1, GSTP1, HEXA, HEXB, HMGA1, HMGB1, HNRNPA2B1, HSP90AA1, HSP90AB1, HSP90B1, HSPA5, HSPA8, HSPE1, HSPG2, IGF2, IGFBP2, IGFBP3, IGFBP4, IGFBP5, IGFBP7, IQGAP1, KRT10, KRT2, LAMB1, LASP1, LDHA, LDHB, LGALS1, LGALS3BP, LMNA, LOXL2, LTBP1, MDH1, MDH2, MIF, MMP1, MMP2, MRC2, MSN, MYDGF, MYH9, MYL6, NID2, NME2, NPC2, NPM1, NUCB1, P4HB, PARK7, PDIA3, PDLIM1, PEBP1, PFN1, PGAM1, PGK1, PKM, PLEC, PLOD1, PLOD2, PLOD3, PLS3, POSTN, POTEF, PPIA, PPIB, PRCP, PRDX1, PRDX2, PRDX6, PRKCSH, PSAP, PSMA3, PSMB6, PSME1, PTX3, PXDN, QSOX1, RCN1, S100A11, SERPINE1, SERPING1, SERPINH1, SH3BGRL3, SOD1, STC1, TAGLN, TAGLN2, TALDO1, TBCA, TGFBI, THBS1, TIMP1, TIMP2, TKT, TLN1, TNC, TPD52L2, TPI1, TPM2, TXNRD1, UCHL1, VASN, VCAN, VCL, VIM, WDR1, YWHAB, YWHAE, YWHAQ, YWHAZ
Column: pbio.3000599.s008.xlsx-IR_RAS_ATV_fibroblast_SASP-Unnamed_1; pbio.3000599.s014.xlsx-Fig_2D-Genes
Caption: **S2 Table**  Proteins with significantly increased secretion in response to all senescence inducers.(XLSX)  Click here for additional data file

Genes (25): ALCAM, BGN, COTL1, CST3, CTSB, CTSD, CTSZ, FN1, GDF15, GSN, GSTP1, HSPA1A, HSPA8, IGFBP2, IGFBP7, MMP1, MMP2, PARK7, PGK1, POSTN, SERPING1, STC1, TIMP1, TIMP2, YWHAQ
Column: pbio.3000599.s010.xlsx-All_Inducers-Unnamed_1
Caption: Fig 6A, 6C and 6D and **S4 Table**  Age-associated plasma proteins also present in the SASP as determined in our proteomics experiments.SASP, senescence-associated secretory phenotype.(XLSX)  Click here for additional data file

Genes (101): AHSG, ALB, ALCAM, ANP32B, ANXA1, ANXA2, APOB, B2M, BGN, C1QBP, C1R, C3, C5, C7, CAPG, CCL3, CD109, CD59, CFH, CFI, CKM, COL18A1, COTL1, CRK, CST3, CTSB, CTSC, CTSD, CTSZ, CXCL8, DCN, DCTN2, DCTPP1, EFEMP1, EFNB1, EGF, EPHB2, ERP29, ESD, F10, F3, FN1, FSTL1, FTCD, GDF15, GFRA1, GOT1, GPC6, GRN, GSN, GSTP1, H3C1, HGFAC, HINT1, HP, HSPA1A, HSPA8, IGFBP2, IGFBP3, IGFBP6, IGFBP7, LGALS3, LRP1, LTBP4, LUM, MMP1, MMP2, NID1, NID2, NME1, NRP1, PARK7, PGD, PGK1, PLAT, PLAU, PLAUR, PLG, POSTN, PRSS2, PSMA2, RARRES2, S100A4, S100A7, SERPINA1, SERPINF2, SERPING1, SET, SFN, SOD3, SPINT1, SPON1, SST, STC1, SYNCRIP, TGFBI, THBS2, TIMP1, TIMP2, TXNDC12, YWHAQ
Column: pbio.3000599.s010.xlsx-Any_Inducer_or_Cell_Type-Unnamed_1

Genes (53): AARS1, ACTB, ACTBL2, AHNAK, ARHGDIA, C3, CAP1, CLIC1, COPA, CORO1C, CTSD, DPYSL2, EEF2, EIF4A1, EZR, FLNA, FLNB, FLNC, GAPDH, GDF15, GSN, GSTO1, HMGA1, HSP90AA1, HSP90AB1, HSPA8, HSPG2, IGFBP2, IGFBP3, IQGAP1, LASP1, LMNA, MDH2, MYH9, MYL12B, NME2, P4HB, PDLIM1, PGK1, PKM, PLEC, PLS3, POTEF, PRDX2, PRDX6, PSAP, PSME1, S100A11, TAGLN2, TLN1, TNC, TPD52L2, VIM
Column: pbio.3000599.s009.xlsx-cell_inducer_overlap-Unnamed_1
Caption: **S3 Table**  Proteins with significantly increased secretion in all cell types in response to all senescence inducers.(XLSX)  Click here for additional data file

Genes (5): CCL3, CST4, CXCL5, MMP3, MMP9
Column: pbio.3000599.s014.xlsx-Figure_3D-Unnamed_0
Caption: Underlying numerical data for each figure.(XLSX)  Click here for additional data file

Genes (8): CD44, CD63, CD81, CD9, F3, ITGA5, ITGB1, MCAM
Column: pbio.3000599.s014.xlsx-Fig_S5D-Unnamed_0
Caption: Underlying numerical data for each figure.(XLSX)  Click here for additional data file

Genes (24): CD14, CD19, CD2, CD209, CD24, CD4, CD40, CD44, CD63, CD69, CD81, CD86, CD8A, CD9, F3, GP9, ITGA5, ITGB1, MCAM, NCAM1, PECAM1, PTPRC, ROR1, SELP
Column: pbio.3000599.s014.xlsx-Fig_S5E-Unnamed_0
Caption: Underlying numerical data for each figure.(XLSX)  Click here for additional data file

Genes (704): A1BG, A2M, AAMDC, AARS1, ABCC1, ABCF1, ACAP1, ACAP2, ACBD3, ACO1, ACO2, ACOT9, ACSL4, ACTBL2, ACTN1, ACTN2, ACTN4, ADSL, AFDN, AFM, AGAP3, AGRN, AHNAK, AHSG, AIMP1, AK2, AKR1A1, AKR1B1, ALB, ALCAM, ALDH1B1, ALDH1L2, ALDH7A1, ALDOA, ALDOC, ALYREF, ANK1, AOC1, AOC3, AOX1, API5, APP, ARHGDIA, ARHGEF12, ARHGEF16, ARHGEF18, ARL2BP, ASCC3, ASNS, ATF7IP, ATOX1, ATP5PB, ATP6V1C2, AUH, AURKAIP1, AXL, B2M, BAG3, BASP1, BCL2L13, BGN, BLZF1, BMS1, BTD, BTK, C1R, C1RL, C1S, C3, C4A, C5, C7, C9orf152, CAB39, CALD1, CALM1, CALR, CALU, CAND1, CAND2, CANX, CAP1, CASP12, CC2D1B, CCN2, CCT3, CD248, CD44, CD59, CDA, CDC34, CDH17, CDK1, CDK16, CDS2, CFH, CFHR2, CHD4, CHMP4A, CLASP1, CLASP2, CLEC11A, CLIC1, CLPX, CLU, CLUH, CMTM6, CNPY2, COG1, COL11A1, COL12A1, COL18A1, COL1A1, COL1A2, COL3A1, COL4A1, COL4A2, COL4A3, COL5A1, COL5A2, COL6A1, COL6A2, COL6A3, COPA, COQ6, COQ9, CORO1B, CORO1C, COTL1, CPOX, CPQ, CPSF1, CPTP, CRYL1, CSE1L, CSNK1A1, CSRP2, CST3, CSTB, CSTF2T, CTHRC1, CTSB, CTSC, CTSD, CTSZ, CTTNBP2NL, CXCL8, CYCS, DARS1, DARS2, DBI, DBN1, DCD, DCN, DCTN2, DDAH1, DDAH2, DDX39A, DENND4A, DIDO1, DLD, DMGDH, DNASE2, DNMT1, DOCK8, DPP4, DPYSL2, DST, DYNC1H1, ECD, ECM1, EEF1B2, EEF1D, EEF1G, EEF2, EFEMP2, EGF, EHBP1, EHHADH, EIF3A, EIF3B, EIF4A1, EIF4A2, EIF4EBP1, EIF4G2, ELAC2, ELAVL1, ELMO3, ELMOD2, ELOC, EMILIN1, ENO1, ENO2, ENO3, EPM2AIP1, ERCC6L, ESYT2, ETFA, EZR, FAH, FAR2, FBL, FBLN1, FBLN5, FBN1, FBP1, FBXL18, FHOD1, FKBP10, FKBP1A, FKBP9, FLNA, FLNB, FLNC, FN1, FSCN1, FSTL1, FTCD, FTSJ3, GAA, GALNS, GALNT2, GANAB, GAPDH, GC, GDF15, GDI1, GDI2, GFM1, GLO1, GLOD4, GLRX, GLYR1, GMPPB, GNAI3, GNL2, GNS, GOLGA1, GOLGB1, GOLM1, GOT1, GP5, GPI, GPLD1, GPX1, GRIP1, GRN, GSN, GSTO1, GSTP1, GSTT1, GTF2F2, GTF3C5, HBA1, HDGF, HEXA, HEXB, HK2, HMGA1, HMGA2, HMGB1, HMGN2, HNRNPA1, HNRNPA2B1, HNRNPD, HNRNPK, HNRNPU, HP, HSD17B4, HSP90AA1, HSP90AB1, HSP90B1, HSPA4L, HSPA5, HSPA8, HSPB1, HSPD1, HSPE1, HSPG2, HUWE1, IARS2, IDH3B, IFI35, IGF2, IGFBP2, IGFBP3, IGFBP4, IGFBP5, IGFBP6, IGFBP7, IL18, IMMT, IMPA1, IPO9, IQGAP1, IRF5, IRS2, IRS4, ITGA2B, ITGA3, ITGAV, ITGAX, ITGB1, ITIH2, ITPR1, JPT1, KIAA0930, KIAA1671, KLC1, KLC2, KLF4, KPNA1, KPNB1, KRT1, KRT10, KRT13, KRT14, KRT19, KRT2, KRT20, KRT5, KRT6A, KRT73, KRT77, KRT8, KRT9, LACTB, LAD1, LAMA4, LAMA5, LAMB1, LAMC1, LAMP1, LAMP2, LARP4, LARP7, LASP1, LCN1, LCP1, LDHA, LDHB, LGALS1, LGALS3, LGALS3BP, LMAN1, LMNA, LNPEP, LOXL2, LRBA, LRP1, LRP8, LRPPRC, LTBP1, LTBP4, LTF, LUM, MACF1, MAP2K6, MAP3K5, MAP4, MAPK14, MATR3, MDH1, MDH2, MDN1, MED11, MFAP4, MIF, MIX23, MLLT1, MMP1, MMP14, MMP2, MORC3, MOS, MRC2, MRPL43, MRPL53, MRPS16, MRPS5, MRTO4, MSH2, MSN, MTHFD2, MTMR12, MTMR3, MTREX, MUC13, MXRA8, MYDGF, MYH10, MYH9, MYL6, MYLK, MYO1B, NAA25, NACA, NAMPT, NASP, NCF2, NCOA5, NEDD1, NEFL, NEGR1, NEK1, NELFCD, NID1, NID2, NIFK, NME2, NOC2L, NONO, NOP14, NPC2, NPEPPS, NPM1, NR2C2AP, NR3C1, NRDC, NUCB1, NUCLEOLIN, NUFIP2, NUMB, NUP85, NUP93, NUTF2, OPTN, OTUB1, P4HB, PAFAH2, PAIP1, PARK7, PARVA, PC, PCCA, PCDH1, PCK2, PCOLCE, PDCD6IP, PDIA3, PDIA4, PDIA6, PDLIM1, PDLIM7, PEBP1, PEPD, PFDN2, PFDN6, PFN1, PGAM1, PGAM5, PGD, PGGT1B, PGK1, PGLS, PHC2, PIGK, PIP, PKM, PLAU, PLBD2, PLD3, PLEC, PLEKHA7, PLOD1, PLOD2, PLOD3, PLS3, PLSCR3, PLTP, PNKP, POSTN, POTEF, PPAT, PPIA, PPIB, PPID, PPIH, PPIP5K2, PRAM1, PRCP, PRDX1, PRDX2, PRDX3, PRDX6, PRKAR1A, PRKCSH, PROCR, PRODH2, PRPF38A, PRPF8, PRPS2, PSAP, PSMA1, PSMA3, PSMA4, PSMA6, PSMA7, PSMB1, PSMB6, PSMD8, PSME1, PTBP1, PTBP2, PTGDS, PTGES3, PTK7, PTMS, PTPN13, PTPRK, PTX3, PUM2, PXDN, PZP, QPRT, QSOX1, RAB10, RAB7A, RABEP2, RACK1, RAD23B, RAD50, RALBP1, RARRES1, RARRES2, RASA3, RB1, RBBP4, RBKS, RBM15, RBM3, RBM7, RBMS2, RBP4, RCN1, RIC8B, RICTOR, RIGI, RMDN1, RNF40, RNH1, RNPS1, RPL13A, RPL21, RPL23, RPL8, RPS21, RPS25, RPS6KA3, RRM2B, RSF1, RTN4, RTRAF, RUVBL1, S100A11, S100A6, S100A9, SAMD4A, SART1, SCAMP3, SDAD1, SDF4, SEC22B, SERPINA1, SERPINA7, SERPINB6, SERPINC1, SERPIND1, SERPINE1, SERPINF1, SERPINF2, SERPING1, SERPINH1, SETD3, SF3B1, SFN, SFPQ, SH3BGRL, SH3BGRL3, SH3BP4, SLC25A15, SLC33A1, SLK, SMARCA4, SMC3, SNRNP200, SNRPD3, SNX9, SOD1, SOD2, SOD3, SORBS2, SORBS3, SPARC, SPECC1L, SPIN1, SPTBN1, SRI, SRP72, SSRP1, STC1, STC2, STIM2, STIP1, STMN1, STMN2, SUCLA2, SULT1B1, SUMO1, SURF2, SYNE2, SYNPO, TAGLN, TAGLN2, TALDO1, TANC1, TBC1D4, TBC1D7, TBCA, TCAF1, TF, TGFB1, TGFBI, TGM2, THBS1, THOC2, THOC5, THUMPD1, TIMP1, TIMP2, TKT, TLN1, TMEM259, TMSB10, TMSB4X, TNC, TOP1, TOR1AIP1, TPD52L2, TPI1, TPM1, TPM2, TPM3, TPM4, TPP1, TPT1, TRAPPC6B, TRRAP, TSG101, TSN, TSPAN9, TSR1, TUBA1A, TUBA1B, TUBB4B, TUFM, TWSG1, TXLNA, TXLNG, TXN, TXNDC17, TXNDC5, TXNL1, TXNRD1, TYMS, UBA1, UBA6, UBE2R2, UBR4, UCHL1, UFD1, UNC13D, UPF2, UQCRB, UQCRC2, URB1, USF2, UTRN, UTS2, VARS1, VASN, VCAN, VCL, VCP, VILL, VIM, VPS13D, VPS33B, VPS39, VWA8, VWF, WDFY3, WDR1, WDR37, XPNPEP3, XPO1, YEATS4, YWHAB, YWHAE, YWHAG, YWHAQ, YWHAZ, ZCCHC3, ZNF750
Column: pbio.3000599.s007.xlsx-IR_SASP-Unnamed_3
Caption: **S1 Table**  Mass spectrometry quantification for each dataset as separate worksheets in a single excel workbook.(XLSX)  Click here for additional data file

Genes (728): A1BG, A2M, AARS1, ABR, ACAT2, ACLY, ACO1, ACO2, ACOT7, ACTBL2, ACTC1, ACTN1, ACTN4, ACTR2, ACTR3, ADAM10, ADAM9, ADD1, ADH5, ADSS2, AEBP1, AFM, AGRN, AHCY, AHNAK, AHSG, AIMP1, AIP, AKAP12, AKR1A1, AKR1B1, ALB, ALCAM, ALDOA, ALDOC, ALYREF, ANP32B, ANPEP, ANXA1, ANXA11, ANXA2, ANXA3, ANXA5, ANXA6, AP2A1, APEH, APEX1, APOA1, APOC3, APP, ARCN1, ARHGDIA, ARPC1B, ARPC2, ARPC3, ARPC4, ARPC5, ATIC, ATOX1, ATP1A1, ATP2B4, ATP5F1A, ATP5F1B, B2M, BASP1, BAX, BCAT1, BGN, BID, BOLA2, BSG, BTD, C1R, C1S, C3, C4A, CALD1, CALM1, CALR, CALU, CAND1, CAP1, CAPG, CAPN2, CAPNS1, CAPZA1, CAPZA2, CAPZB, CARS1, CASP12, CAVIN1, CBR1, CBX3, CCN1, CCN2, CCT2, CCT3, CCT4, CCT5, CCT6A, CCT7, CCT8, CD44, CD59, CD81, CDC37, CDH13, CDH2, CDH6, CDV3, CFI, CFL1, CFL2, CKAP4, CKB, CLEC11A, CLEC3B, CLIC1, CLIC4, CLTA, CLTC, CLU, CMPK1, CNN2, CNN3, CNOT12, CNPY2, COL12A1, COL1A1, COL1A2, COL3A1, COL4A1, COL4A2, COL5A1, COL5A2, COL6A1, COL6A2, COL6A3, COL7A1, COLGALT1, COMT, COPA, COPB1, COPB2, COPE, COPG1, COPS8, CORO1B, CORO1C, COTL1, CPNE1, CRIP2, CSPG4, CSRP1, CSRP2, CST3, CTHRC1, CTPS1, CTSA, CTSB, CTSC, CTSD, CTSL, CTSZ, CTTN, CUTA, CXCL5, CXCL8, CYB5R3, CYCS, CYFIP2, DAG1, DBN1, DCN, DCTN2, DDB1, DNAJC8, DPYSL2, DPYSL3, DSTN, DYNC1H1, DYNC1I2, ECM1, EEF1A1, EEF1B2, EEF1D, EEF1G, EEF2, EFEMP1, EFEMP2, EFNB1, EHD1, EIF2S1, EIF2S3, EIF3A, EIF3B, EIF3C, EIF3D, EIF3F, EIF4A1, EIF4G1, EIF4G3, EIF4H, EIF6, ELOB, EMILIN1, ENO1, ENO2, ENO3, EPB41L2, EPRS1, ERO1A, ERP29, ERP44, ESD, ESPN, ESYT1, ETHE1, EXOC3L4, EZR, F2, F3, F5, FASN, FBLN1, FBLN5, FBN1, FBN2, FDPS, FERMT2, FHL2, FKBP10, FKBP1A, FLNA, FLNB, FLNC, FN1, FRYL, FSCN1, FSTL1, FUBP1, FUS, G6PD, GANAB, GAPDH, GBE1, GC, GDF15, GDI1, GDI2, GGH, GLO1, GLRX, GLRX3, GLUD1, GM2A, GNAI2, GNB1, GNB2, GPC1, GPI, GRN, GRPEL1, GSN, GSTO1, GSTP1, H3C1, H4C1, HADHA, HARS1, HBA1, HBD, HEXA, HEXB, HGFAC, HINT1, HK2, HLA-A, HLA-B, HLA-C, HMGA1, HMGB1, HMGB3, HNRNPA1, HNRNPA2B1, HNRNPA3, HNRNPAB, HNRNPC, HNRNPD, HNRNPDL, HNRNPH1, HNRNPH3, HNRNPK, HNRNPL, HNRNPU, HRAS, HSP90AA1, HSP90AB1, HSP90B1, HSPA4, HSPA5, HSPA6, HSPA8, HSPA9, HSPB1, HSPD1, HSPE1, HSPG2, HSPH1, HYPK, ICAM1, ICAM5, IDH1, IGF2, IGFBP2, IGFBP3, IGFBP4, IGFBP5, IGFBP6, IGFBP7, ILF3, ILK, IMPDH2, IPO5, IQGAP1, ISOC1, ITGA2, ITGA5, ITGB1, ITGB3, ITIH2, ITIH3, JPT1, KANK2, KHSRP, KIF5B, KPNB1, KRT1, KRT10, KRT2, KRT5, KRT7, KRT78, KRT9, LAMA4, LAMB1, LAMB2, LAMC1, LAMC2, LAP3, LASP1, LDHA, LDHAL6B, LDHB, LDLR, LGALS1, LGALS3, LGALS3BP, LMAN1, LMNA, LMNB1, LMNB2, LOX, LOXL2, LRP1, LRRC47, LRRC59, LSM3, LTA4H, LTBP1, LTBP2, LTBP4, LTF, LUM, MAN2B1, MANBA, MANF, MAP1B, MAP2, MAP3K9, MAP4, MAPRE1, MAT2A, MDH1, MDH2, MFAP4, MFGE8, MIF, MINPP1, MMP1, MMP14, MMP2, MMP3, MMP9, MRC2, MSN, MTPN, MVD, MVP, MYDGF, MYH10, MYH14, MYH9, MYL6, MYL9, NACA, NAMPT, NANS, NAP1L1, NARS1, NDRG1, NEDD8, NEFL, NES, NIBAN2, NID1, NID2, NME1, NME2, NPC2, NPEPPS, NPM1, NRP1, NSF, NT5E, NUCB1, NUCB2, NUCLEOLIN, NUDT5, NUP155, NUTF2, OTUB1, P3H1, P4HA1, P4HA2, P4HB, PA2G4, PABPC1, PAFAH1B1, PAFAH1B2, PAFAH1B3, PAICS, PALLD, PARK7, PARVA, PCBP1, PCBP2, PCMT1, PCNA, PCOLCE, PDAP1, PDCD5, PDCD6IP, PDIA3, PDIA4, PDIA6, PDLIM1, PDLIM4, PDXK, PEA15, PEBP1, PFDN1, PFDN2, PFKP, PFN1, PGAM1, PGD, PGK1, PGLS, PGM1, PGM3, PHB1, PHGDH, PHPT1, PIN1, PKM, PLAT, PLAU, PLAUR, PLEC, PLG, PLIN3, PLOD1, PLOD2, PLOD3, PLS3, PLTP, PNP, PON2, POSTN, POTEE, POTEF, POTEJ, PPA1, PPFIBP1, PPIA, PPIB, PPP1R14B, PPP1R18, PPP2R1A, PPP6C, PRCP, PRDX1, PRDX2, PRDX3, PRDX4, PRDX5, PRDX6, PRKAR2A, PRKCSH, PRNP, PSAP, PSMA1, PSMA2, PSMA3, PSMA4, PSMA5, PSMA6, PSMA7, PSMB1, PSMB3, PSMB6, PSMC2, PSMC5, PSMC6, PSMD2, PSMD6, PSME1, PTBP1, PTGR1, PTMS, PTPRK, PTX3, PVR, PXDN, PYGB, PZP, QPCT, QSOX1, RAB1A, RAB5C, RAC1, RACGAP1, RACK1, RAD23A, RAN, RANBP1, RBM3, RBP4, RCN1, RCN2, RCN3, REXO2, RHOA, RHOC, RIC8B, RNASE4, RNASET2, RNH1, RNPEP, RPL10, RPL10A, RPL11, RPL12, RPL18, RPL18A, RPL19, RPL30, RPL36, RPL4, RPL6, RPLP0, RPLP1, RPLP2, RPS10, RPS11, RPS12, RPS13, RPS14, RPS16, RPS18, RPS19, RPS21, RPS27A, RPS28, RPS29, RPS3, RPS4X, RPS5, RPS6, RPS7, RPS8, RPS9, RPSA, RRBP1, RRM2, RTCB, RTRAF, RUVBL2, S100A11, S100A16, S100A6, SCRN1, SDF4, SEC13, SEC22B, SEC23A, SEMA7A, SERBP1, SERPINA7, SERPINB2, SERPINE1, SERPINE2, SERPINF1, SERPING1, SERPINH1, SET, SF3B1, SF3B3, SFPQ, SH3BGRL, SH3BGRL3, SHCBP1, SIL1, SLC2A1, SLC39A14, SLC3A2, SMS, SMTN, SND1, SNX18, SOD1, SOD2, SORD, SPARC, SPOCK1, SPTAN1, SPTBN1, SRSF3, SSB, STAT1, STC1, STC2, STIP1, STMN1, SUB1, SUMF2, SYNCRIP, TAGLN, TAGLN2, TALDO1, TBCA, TCP1, TF, TFPI2, TFRC, TGFBI, THBS1, THBS2, TIMP1, TIMP2, TKT, TLN1, TNC, TNPO1, TOMM34, TOMM70, TPBG, TPD52L2, TPI1, TPM1, TPM2, TPM3, TPM4, TPP1, TPT1, TRAP1, TRIM4, TSN, TUBA1B, TUBA1C, TUBAL3, TUBB, TUBB1, TUBB2A, TUBB3, TUBB4B, TUBB6, TUBB8, TWF2, TWSG1, TXN, TXNDC17, TXNDC5, TXNL1, TXNRD1, UBA1, UCHL1, UCHL3, UGDH, UGP2, USP14, USP5, VAMP3, VASN, VASP, VAT1, VBP1, VCAN, VCL, VCP, VGF, VIM, VPS35, VTN, WARS1, WDR1, XPNPEP3, YBX1, YWHAB, YWHAE, YWHAG, YWHAH, YWHAQ, YWHAZ, ZNF207, ZNF706, ZYX
Column: pbio.3000599.s007.xlsx-RAS_SASP-Unnamed_3
Caption: **S1 Table**  Mass spectrometry quantification for each dataset as separate worksheets in a single excel workbook.(XLSX)  Click here for additional data file

Genes (422): A1BG, A2M, AARS1, ACO1, ACTBL2, ACTC1, ACTN1, ACTN4, ACTR3, ADAM9, ADPRH, AEBP1, AGRN, AHNAK, AHSG, AKR1A1, AKR1B1, ALB, ALCAM, ALDH1A1, ALDOA, ALDOC, ANPEP, ANXA1, ANXA11, ANXA2, ANXA5, ANXA6, APLP2, APOB, APOC3, APOD, APOE, APP, ARHGDIA, ARPC3, ATP13A3, ATP2A3, ATP5F1B, ATP6AP1, ATRN, B2M, B4GALT1, BASP1, BGN, BST1, BTD, C1R, C1RL, C1S, C3, C4A, CALD1, CALM1, CALML5, CALR, CALU, CAND1, CAP1, CAPNS1, CAPZA1, CAPZB, CAVIN1, CCN1, CCN2, CCT2, CCT8, CD109, CD44, CD81, CDH13, CFH, CFI, CFL1, CKM, CLEC11A, CLEC3B, CLIC1, CLIC4, CLTC, CLU, CNN2, CNPY2, COL11A1, COL12A1, COL15A1, COL18A1, COL1A1, COL1A2, COL3A1, COL4A1, COL4A2, COL5A1, COL5A2, COL6A1, COL6A2, COL6A3, COMP, COPA, CORO1C, COTL1, CP, CPQ, CSPG4, CSRP1, CST3, CTHRC1, CTSA, CTSB, CTSC, CTSD, CTSL, CTSZ, CUTA, DAG1, DCD, DCN, DPP7, DPYSL2, DSG1, DSP, DSTN, ECM1, EEF1A1, EEF1G, EEF2, EFEMP1, EFEMP2, EHD2, EIF4A1, EIF5A, EMILIN1, ENO1, ENO3, ENPP2, ERP44, EZR, F10, F2, F5, FAM3C, FBLN1, FBLN2, FBLN5, FBN1, FBN2, FKBP10, FKBP14, FKBP1A, FLNA, FLNB, FLNC, FN1, FSTL1, FUCA2, G6PD, GAA, GALNT5, GANAB, GAPDH, GAPDHS, GAS6, GBE1, GC, GDF15, GDI2, GLO1, GM2A, GNPTG, GNS, GPC1, GPI, GPX3, GSN, GSTO1, GSTP1, HBA1, HEXA, HEXB, HGFAC, HLA-B, HLA-C, HMGA1, HMGB1, HNRNPA2B1, HNRNPC, HSP90AA1, HSP90AB1, HSP90B1, HSPA4, HSPA5, HSPA8, HSPB1, HSPE1, HSPG2, HTRA1, IGF2, IGFBP2, IGFBP3, IGFBP4, IGFBP5, IGFBP6, IGFBP7, IPO5, IQGAP1, ISOC1, ITIH2, ITIH3, ITM2B, JUP, KRT1, KRT10, KRT14, KRT16, KRT17, KRT2, KRT5, KRT6A, KRT6B, KRT7, KRT78, KRT9, LAMA4, LAMB1, LAMB2, LAMC1, LASP1, LDHA, LDHAL6B, LDHB, LGALS1, LGALS3, LGALS3BP, LIMA1, LIMCH1, LMAN2, LMNA, LMNB1, LOX, LOXL2, LRP1, LSM3, LTBP1, LTBP2, LTF, LUM, MAMDC2, MAN2B1, MAN2B2, MAPRE1, MASP1, MAT2A, MDH1, MDH2, MFAP4, MFAP5, MFGE8, MIF, MINPP1, MMP1, MMP2, MOXD1, MRC2, MSN, MTPN, MXRA5, MYDGF, MYH9, MYL11, MYL6, NAGLU, NIBAN2, NID1, NID2, NME2, NNMT, NPC2, NPM1, NRP1, NUCB1, NUCB2, P3H1, P4HB, PAM, PARK7, PCOLCE, PDAP1, PDIA3, PDIA6, PDLIM1, PDLIM7, PDXK, PEA15, PEBP1, PFN1, PGAM1, PGK1, PKM, PLEC, PLG, PLOD1, PLOD2, PLOD3, PLS3, PLTP, POSTN, POTEF, PPIA, PPIB, PRCP, PRDX1, PRDX2, PRDX3, PRDX5, PRDX6, PRELP, PRKCSH, PRNP, PRSS23, PSAP, PSMA3, PSMA5, PSMB2, PSMB6, PSME1, PTBP1, PTK7, PTMS, PTPRK, PTX3, PXDN, PZP, QPCT, QSOX1, RAB32, RAD23B, RBP4, RCN1, RCN3, RIC8B, RNASE4, RNASET2, RPLP2, RPSA, RRBP1, S100A11, S100A4, SDF4, SERPINA7, SERPINC1, SERPIND1, SERPINE1, SERPINE2, SERPINF1, SERPINF2, SERPING1, SERPINH1, SH3BGRL, SH3BGRL3, SIL1, SMPD1, SNX3, SOD1, SOD3, SPARC, SPOCK1, STC1, STMN1, SUMF2, SYNCRIP, TAGLN, TAGLN2, TALDO1, TANK, TBCA, TF, TFG, TGFBI, THBS1, THBS2, THY1, TIMP1, TIMP2, TKT, TLN1, TNC, TP53BP1, TPD52L2, TPI1, TPM1, TPM2, TPM3, TPM4, TPT1, TRAP1, TRIT1, TUBA1A, TUBA1B, TUBB, TUBB1, TUBB4A, TUBB8, TXN, TXNDC5, TXNRD1, UCHL1, UGP2, VASN, VASP, VAT1, VCAN, VCL, VCP, VIM, VTN, WDR1, XRCC6, YWHAB, YWHAE, YWHAH, YWHAQ, YWHAZ
Column: pbio.3000599.s007.xlsx-ATV_SASP-Unnamed_3; pbio.3000599.s007.xlsx-ATV_SASP_Day_9-Unnamed_3
Caption: **S1 Table**  Mass spectrometry quantification for each dataset as separate worksheets in a single excel workbook.(XLSX)  Click here for additional data file

Genes (1134): A1BG, A2M, AARS1, ABHD14B, ABRACL, ACAA2, ACADM, ACADVL, ACAP1, ACAT1, ACAT2, ACLY, ACO1, ACO2, ACOT7, ACP1, ACTBL2, ACTC1, ACTN1, ACTN4, ACTR1A, ACTR2, ACTR3, ADAM10, ADAM9, ADD3, ADH5, AEBP1, AFM, AGRN, AHCY, AHNAK, AIFM1, AK1, AK2, AKAP12, AKR1A1, AKR1B1, AKR1C3, ALB, ALCAM, ALDH16A1, ALDH18A1, ALDH1B1, ALDH9A1, ALDOA, ALDOC, ALYREF, ANP32A, ANP32B, ANP32E, ANPEP, ANXA1, ANXA11, ANXA2, ANXA3, ANXA4, ANXA5, ANXA6, ANXA7, AP2A1, AP2A2, AP2B1, AP3B1, APEH, APEX1, APLP2, APOC3, APOH, APP, APRT, ARCN1, ARHGDIA, ARL6IP5, ARPC1A, ARPC1B, ARPC2, ARPC3, ARPC4, ARPC5, ARPC5L, ARSA, ARSB, ASAH1, ASL, ASPH, ATIC, ATL3, ATOX1, ATP1A1, ATP1B1, ATP5F1A, ATP5F1B, ATP5F1C, ATP5PO, ATP6AP1, ATP6V0A1, ATP6V0D1, ATP6V1A, ATP6V1B2, ATP6V1E1, ATP6V1G1, ATRN, AXL, B2M, B4GALT1, B4GAT1, BANF1, BASP1, BAX, BDH2, BHMT, BIN1, BKGD, BLMH, BLVRA, BMP1, BOLA2, BPNT1, BROX, BSG, BUB3, BZW2, C1QBP, C1R, C1S, C3, CA2, CACYBP, CAD, CADM4, CALD1, CALM1, CALR, CALU, CAND1, CANX, CAP1, CAPG, CAPN1, CAPN2, CAPNS1, CAPZA1, CAPZA2, CAPZB, CARHSP1, CASK, CASP3, CASP6, CAST, CAVIN1, CBR1, CBX3, CBX5, CCDC124, CCN1, CCN2, CCT2, CCT3, CCT4, CCT5, CCT6A, CCT7, CCT8, CD109, CD2AP, CD44, CD81, CDC37, CDCP1, CDH13, CDH6, CDV3, CES2, CFB, CFDP1, CFI, CFL1, CFL2, CHCHD3, CHID1, CHMP4A, CKAP4, CKAP5, CKB, CKM, CLEC11A, CLIC1, CLIC4, CLIC5, CLIP1, CLTA, CLTC, CLU, CMBL, CMPK1, CNDP2, CNN2, CNN3, CNOT12, CNPY2, COL18A1, COL1A1, COL4A1, COL4A2, COL6A1, COL6A2, COL7A1, COLGALT1, COMMD6, COPA, COPB1, COPB2, COPE, COPG1, COPS2, COPS5, COPZ1, CORO1B, CORO1C, COTL1, COX5A, COX5B, COX6B1, CPA4, CPNE1, CPOX, CPQ, CPSF1, CRIP1, CRIP2, CRK, CROCC, CRYAB, CRYM, CRYZ, CS, CSE1L, CSRP1, CSRP2, CST3, CSTB, CTHRC1, CTNNB1, CTSA, CTSB, CTSC, CTSD, CTSZ, CTTN, CUTA, CXCL8, CYB5R3, CYCS, CYRIB, CZIB, DAG1, DARS1, DBI, DBN1, DCBLD2, DCN, DCTD, DCTN1, DCTN2, DCTPP1, DDAH1, DDAH2, DDB1, DDOST, DDRGK1, DDT, DDX1, DDX39A, DDX39B, DECR1, DHX9, DIABLO, DLD, DLST, DNAJA3, DNAJC8, DPP3, DPP4, DPP7, DPY30, DPYSL2, DPYSL3, DSTN, DTD1, DUSP3, DYNC1H1, DYNLRB1, ECH1, ECHS1, ECI1, ECM1, EDF1, EDIL3, EEF1A1, EEF1B2, EEF1D, EEF1E1, EEF1G, EEF2, EFEMP2, EFHD2, EFNB1, EHD4, EIF3B, EIF3C, EIF3E, EIF3F, EIF3I, EIF3J, EIF4A1, EIF4A2, EIF4E, EIF6, ELAVL1, ELOB, ELOC, ENDOD1, ENO1, ENO2, ENO3, ENOPH1, EPDR1, EPHB2, EPS8L2, ERAP1, ERGIC1, ERH, ERO1A, ERP29, ERP44, ESD, ESYT1, ETF1, EZR, F5, FABP5, FAH, FAHD1, FAM3C, FASN, FBH1, FBL, FBLIM1, FBLN1, FBN1, FCSK, FDPS, FH, FHL2, FKBP1A, FKBP2, FKBP3, FKBP4, FKBP9, FLII, FLNA, FLNB, FLNC, FLOT1, FLOT2, FN1, FSCN1, FSTL1, FUBP1, FUCA1, FUCA2, FUS, FXYD2, G6PD, GAA, GALE, GALNS, GALNT2, GALNT7, GANAB, GAPDH, GART, GAS6, GATD3, GBE1, GC, GDF15, GDI1, GDI2, GFM2, GFRA1, GGCT, GGH, GLIPR2, GLO1, GLOD4, GLRX, GLRX3, GLUD1, GM2A, GNA13, GNAI2, GNAS, GNB1, GNB2, GNPDA1, GNS, GOLM1, GOT1, GOT2, GPC1, GPD1L, GPI, GPX1, GPX3, GRB2, GRN, GSN, GSR, GSS, GSTO1, GSTP1, GUK1, GYG1, GYS1, H1-5, H3C1, H3C15, H4C1, HADH, HADHA, HADHB, HAGH, HARS1, HBA1, HDGF, HDHD2, HEBP2, HEXA, HEXB, HIBADH, HIBCH, HINT1, HK1, HLA-A, HLA-B, HLA-C, HMGA1, HMGB1, HMGB2, HMGB3, HMGCL, HNRNPA1, HNRNPA2B1, HNRNPA3, HNRNPAB, HNRNPC, HNRNPD, HNRNPDL, HNRNPH3, HNRNPK, HNRNPL, HNRNPR, HNRNPU, HPRT1, HSD17B10, HSD17B4, HSP90AA1, HSP90AB1, HSP90B1, HSPA4, HSPA4L, HSPA5, HSPA6, HSPA8, HSPA9, HSPB1, HSPD1, HSPE1, HSPG2, HTRA1, HYPK, IAH1, ICAM1, ICOSLG, IDH1, IDH2, IGFBP2, IGFBP3, IGFBP4, IGFBP6, IGFBP7, ILF2, ILF3, ILK, IMMT, IMPA1, IMPDH2, IPO4, IPO5, IQGAP1, IQGAP2, ISYNA1, ITGA3, ITGAV, ITGB1, ITGB3, ITIH2, ITIH3, ITM2B, JPT1, KARS1, KATNAL2, KHSRP, KIF5B, KPNB1, KRT1, KRT10, KRT17, KRT18, KRT19, KRT2, KRT31, KRT36, KRT75, KRT78, KRT8, KRT82, KRT9, KTN1, KYAT3, LAMA3, LAMA4, LAMA5, LAMB1, LAMB2, LAMB3, LAMC1, LAMC2, LAMP1, LAMP2, LAMTOR1, LAMTOR2, LAMTOR3, LAMTOR5, LANCL1, LAP3, LARS1, LASP1, LDHA, LDHAL6B, LDHB, LDLR, LGALS1, LGALS3, LGALS3BP, LMAN2, LMNA, LMNB1, LMNB2, LONP1, LOXL2, LPP, LRBA, LRRC47, LRRC59, LRRN4, LSM3, LSM8, LTA4H, LTBP2, LTBP4, LTF, LUM, LXN, MACF1, MACROH2A1, MAMDC2, MAN1A1, MAN2B1, MANBA, MANF, MAP1B, MAP4, MAPK1, MAPRE1, MAT2A, MAT2B, MCAM, MDH1, MDH2, ME2, MESD, MET, MFGE8, MIF, MIX23, MMP14, MMP9, MOXD1, MPST, MRC2, MSN, MT-CO2, MT2A, MTAP, MTHFD1, MTPN, MVP, MYDGF, MYH10, MYH11, MYH14, MYH9, MYL6, MYL6B, MYL9, MYLK, MYO1F, MYOF, NACA, NAGA, NAGLU, NANS, NAP1L4, NAPA, NARS1, NASP, NCSTN, NDRG1, NDUFS3, NEDD8, NEFL, NEO1, NHERF1, NIBAN1, NIBAN2, NID1, NIF3L1, NIPSNAP3A, NIT2, NLN, NME1, NME2, NNMT, NOL3, NONO, NPC2, NPEPPS, NPM1, NRP1, NSFL1C, NT5C, NT5E, NUCB1, NUCLEOLIN, NUDT5, NUTF2, OGDH, OLA1, OSTF1, OTUB1, P4HA1, P4HA2, P4HB, PA2G4, PABPC1, PABPC4, PABPN1, PACSIN2, PAFAH1B1, PAFAH1B2, PAFAH1B3, PAICS, PAPLN, PAPSS1, PARK7, PARP4, PARVA, PBDC1, PCBD1, PCBP1, PCBP2, PCMT1, PCNA, PDAP1, PDCD10, PDCD5, PDCD6, PDCD6IP, PDIA3, PDIA4, PDIA5, PDIA6, PDLIM1, PDLIM4, PDLIM7, PDXK, PEA15, PEBP1, PEPD, PFAS, PFDN1, PFDN2, PFDN4, PFDN5, PFKL, PFKP, PFN1, PFN2, PGAM1, PGD, PGK1, PGLS, PGM1, PGM2, PGM2L1, PGM3, PGRMC1, PHB1, PHB2, PHPT1, PICALM, PITPNB, PKM, PLAT, PLAU, PLBD2, PLCH1, PLEC, PLIN3, PLOD1, PLOD2, PLOD3, PLS1, PLS3, PNP, POLR2H, POLR3C, POTEF, POTEJ, PPA1, PPIA, PPIB, PPIC, PPM1G, PPP1CA, PPP1CB, PPP1R14B, PPP1R18, PPP1R7, PPP2R1A, PRCP, PRDX1, PRDX2, PRDX3, PRDX4, PRDX5, PRDX6, PREP, PRKAR2A, PRKCSH, PRMT1, PRNP, PROCR, PROS1, PSAP, PSAT1, PSMA1, PSMA2, PSMA3, PSMA4, PSMA5, PSMA6, PSMA7, PSMB1, PSMB2, PSMB3, PSMB4, PSMB6, PSMB8, PSMB9, PSMC2, PSMC3, PSMC5, PSMC6, PSMD1, PSMD11, PSMD12, PSMD13, PSMD14, PSMD2, PSMD3, PSMD6, PSMD7, PSMD8, PSME1, PSME2, PSME3, PTBP1, PTER, PTGDS, PTGES3, PTGFRN, PTGR1, PTK7, PTMS, PTPRF, PTPRK, PVR, PXDN, PYGB, PYGL, PZP, QPCT, QPRT, QSOX1, RAB10, RAB15, RAB2A, RAB33B, RAB7A, RACK1, RAD23A, RAD23B, RAD50, RALB, RAN, RAP1B, RAP1GDS1, RARRES2, RARS1, RBBP4, RBM8A, RBMX, RCN1, RDX, REXO2, RHOA, RHOC, RIC8B, RNASE4, RNASET2, RNH1, RNPEP, RO60, RPE, RPL10A, RPL11, RPL12, RPL13, RPL14, RPL17, RPL18, RPL18A, RPL21, RPL22, RPL23, RPL23A, RPL24, RPL27, RPL30, RPL32, RPL35, RPL38, RPL4, RPL5, RPL6, RPL7, RPL7A, RPL8, RPL9, RPLP0, RPLP1, RPLP2, RPN1, RPS10, RPS11, RPS12, RPS13, RPS14, RPS18, RPS2, RPS20, RPS21, RPS23, RPS24, RPS27A, RPS28, RPS3, RPS3A, RPS4X, RPS5, RPS6, RPS7, RPS8, RPS9, RPSA, RRAS, RRBP1, RSU1, RTN4, RTRAF, RUVBL1, RUVBL2, S100A10, S100A11, S100A16, S100A6, SAA2, SAFB, SCARB2, SCIN, SCP2, SCRN1, SCRN2, SDCBP, SDF4, SDHA, SDHB, SEC22B, SEC31A, SERPINA1, SERPINA7, SERPINB1, SERPINB6, SERPINB7, SERPINB8, SERPINB9, SERPINC1, SERPINE1, SERPINE2, SERPINF1, SERPINF2, SERPING1, SERPINH1, SET, SF1, SF3A1, SF3B3, SFN, SFPQ, SFXN3, SH3BGRL, SH3BGRL3, SIAE, SIRPB1, SLC25A24, SLC25A6, SLC2A1, SMS, SND1, SNRPD1, SNRPD2, SNRPD3, SNRPE, SNRPF, SNX1, SNX2, SNX6, SOD1, SOD2, SOD3, SPARC, SPINT1, SPOCK1, SPON1, SPP1, SPTAN1, SPTBN1, SQOR, SRI, SRM, SRP14, SRP9, SRSF1, SRSF2, SRSF7, SSB, SSBP1, SST, ST13, STAT1, STC2, STIP1, STMN1, STOML2, STRAP, STRBP, SUB1, SUMF2, SUMO1, SUMO3, SUPT16H, SYNCRIP, TAGLN, TAGLN2, TALDO1, TARS1, TAX1BP3, TBCA, TBCB, TBR1, TCP1, TES, TF, TFG, TFPI2, TGFBI, TGM2, THBS1, THBS2, TIMM13, TIMP1, TIMP2, TINAGL1, TKFC, TKT, TLN1, TMED10, TMED9, TMEM109, TMEM132A, TMOD3, TMSB10, TMSB4X, TNC, TNFAIP6, TNFAIP8, TNPO1, TOLLIP, TOM1, TOMM70, TOR1AIP1, TP53I3, TPD52, TPD52L2, TPI1, TPM1, TPM2, TPM3, TPM4, TPR, TPT1, TRAP1, TRAPPC3, TRIP10, TSLIG1, TSN, TTYH3, TUBA1A, TUBA1C, TUBA4A, TUBA4B, TUBA8, TUBAL3, TUBB, TUBB1, TUBB2A, TUBB2B, TUBB3, TUBB4A, TUBB4B, TUBB6, TUBB8, TUFM, TWF1, TWF2, TWSG1, TXN, TXNDC12, TXNDC17, TXNDC5, TXNL1, TXNRD1, UBA1, UBA3, UBAP2L, UBE2I, UBE2K, UBE2L3, UBE2N, UBE2V1, UCHL1, UCHL3, UFC1, UFM1, UGDH, UGGT1, UGP2, UHRF2, UQCRC1, UROD, USO1, USP14, USP5, USP9X, VAPA, VARS1, VASN, VASP, VAT1, VBP1, VCAM1, VCAN, VCL, VCP, VDAC1, VDAC2, VDAC3, VGF, VIM, VPS26A, VPS28, VPS29, VPS35, VTN, VWA1, WARS1, WDR1, XPNPEP1, XPNPEP3, XRCC5, XRCC6, YBX1, YWHAB, YWHAE, YWHAG, YWHAH, YWHAQ, YWHAZ, ZNF207, ZYX
Column: pbio.3000599.s007.xlsx-IR_Epithelial_SASP-Unnamed_2
Caption: **S1 Table**  Mass spectrometry quantification for each dataset as separate worksheets in a single excel workbook.(XLSX)  Click here for additional data file

Paper: PMC6964821 (part 1 of 3)
